Source: Rummagene, which extracts columns of genes from supplementary tables. Genes are given as human symbols even where the study used another organism, and not in the table's order.

Genes (194): IL1R1, ARHGDIB, DOCK5, KRT19, PTGES, KLF6, CLTB, CDKN1C, FOS, CMTM3, NICOL1, HPGD, LGALS1, PTN, PKP2, TCF7L2, TGFB1, TMSB10, ISM2, FOSB, ADAMTS1, MT-ND4, FNDC3B, MORF4L2, XBP1, TPM1, GALNT1, GLRX, LRRFIP1, SERPINE2, RPS27L, CITED2, KDELR1, AFAP1, TSPO, COL27A1, ARID3A, F11R, PLK2, CALD1, EPAS1, ENG, SYT8, CAPG, GATA2, LIMA1, RABAC1, BZW2, PLIN2, HLA-C, FLNB, HSD3B1, SH3BGRL3, SAT1, GRB2, ADAM12, MT1X, MBNL2, CAP1, PLAC8, SLC16A3, LGALS3BP, IGFBP3, BRI3, MT1E, LITAF, MBD2, AP3S1, CD276, ITGB1, JPT1, CEBPB, RFK, TMED9, FHL2, CEBPD, SOX4, ATF3, SELENOM, LAIR2, SRI, PTPRF, IFITM3, MMP14, QSOX1, PLOD1, SSR4, ISG15, COL4A2, FXYD5, ABCA7, CALR, HLA-E, EFNA1, TYMP, PDIA4, PRSS8, JAK1, GPR146, DIO2, FBLIM1, HAPLN3, ACTB, C1QTNF6, B2M, OPN3, CD63, PPIB, PSAP, MT1F, MFAP2, ITM2B, FSTL1, TMED2, RGS16, GJA5, NPC2, MYADM, HLA-G, LMAN1, SLC2A3, TMEM50A, SPARC, TAGLN2, MFAP5, PLCL2, SLC39A8, VASP, HSP90B1, HSPA2, CALU, ITGA5, KDELR2, JUND, KRTCAP2, KRT8, TIMP1, FSTL3, NRIP1, AIF1L, HTRA4, TUBB6, HTRA1, CCN1, P4HA1, ACTN1, LOXL1, CCNE1, SH3BP5, ASCL2, ADM, LHFPL6, MXRA8, SLCO4A1, SEMA4C, LAPTM4A, TFPI, TIMP2, PPP1R14B, COL4A1, UPP1, P4HB, KRT7, EBI3, ANXA4, CD9, SDC4, TLE5, EFHD2, PGF, YWHAZ, MYH9, SDCBP, RALBP1, CLDN19, SSR3, FOSL2, FN1, VGLL3, FLT1, GATA3, COTL1, TMED10, LY6K, RHOBTB3, IL1RAP, PDLIM5, TPM4, APOC1, PDIA6, NOTUM, GLIPR1, TNFAIP3, C12orf75
Column: media-1.xlsx-Table_S3-Unnamed_13

Genes (198): FTH1, CACYBP, RPS5, FABP5, RPS3, P4HB, PCLAF, RPS6, RPS23, VDAC2, NME1, TPM1, RPL29, RPL7, TOMM20, EIF3K, HNRNPDL, ACTG1, SLC25A39, MRPL11, EEF1G, NDUFAB1, CCT2, NPM1, TPM4, NME2, MT-CO1, RPS8, RPL5, GNL3, IMPDH2, TOMM40, SRSF9, PHB1, MT-ND1, CYCS, TCP1, RPL10A, RPS13, PABPC1, RPL23A, APEX1, KLF6, SLC25A3, GAPDH, CHCHD2, EIF3M, SLC25A6, FBL, ATP5MC3, HNRNPF, KRT19, RPL23, RBM3, HMGA1, EEF2, CALM1, RPS3A, CYBA, KPNB1, ARPC1B, SEC11A, ATP5F1A, RPS15, CDK4, EEF1D, RPL6, HNRNPD, SSRP1, CCT5, MDH2, PTGES3, RPL28, TPI1, CCNE1, TUBB, PPA1, RPSA, EEF1B2, GCSH, SNRPE, RPL14, KDELR2, ATP5PB, RACK1, CYC1, SNRPD1, LSM4, STOML2, NUTF2, RPL13A, RPS17, NUCLEOLIN, TOMM5, MZT2B, TOMM7, ARPC2, RPS27A, EIF1AX, AKR1B1, SET, ENO1, DDX21, RPL15, CHCHD10, UQCRH, DCTPP1, RSL1D1, RPL10, GDI2, RPL4, ATP5F1B, VDAC1, MZT2A, NOP56, CNBP, RHOA, SRP9, SLC25A5, COXFA4, BTF3, MT-CO3, DAZAP1, TIMM13, RPL9, HDGF, RPS18, SUMO2, CCT3, HSP90AB1, CCT4, RPL18A, PFN1, SRM, HSP90B1, SRSF3, LY6E, RPS2, PA2G4, APRT, RCN1, RPL11, RPL7A, PPIA, NHP2, RPS7, CCT8, AHCY, FKBP1A, SNRPB, RPS9, PTMA, H2AZ1, CKS1B, PRDX4, RANBP1, TOMM6, RPL19, HNRNPR, MT-CO2, PKM, RPL35A, ACTB, CALM3, RAN, C1QBP, PPP1R14B, RPL17, EIF4A1, RPL27, TUFM, TKT, MRPL12, TUBA1B, HNRNPAB, PHB2, PEBP1, YBX1, HSPA8, KHDRBS1, HNRNPA1, RPL26, RPL3, PGAM1, EIF5A, UQCRFS1, MT-ND4, HSPD1, TPM3, SRSF2, CCT6A, PDIA6, ANP32B, SERBP1, RPL8, LDHA, YWHAQ, HMGN1
Column: media-1.xlsx-Table_S3-Unnamed_14

Genes (197): KRT8, NEURL1, RPS27, RPLP1, PSMC4, ERVFRD-1, LGALS16, PHYHIPL, NDUFA6, FDX1, HMGB3, RAB2A, DCTN6, CHMP4B, ATP6V1G1, S100A9, PDCD4, MOB4, RPL30, GSTA3, MAFF, TINCR, SWI5, ALAS1, NFKBIA, EZR, GREM2, GPR87, HBP1, GDF15, KMO, PMAIP1, CGA, CYP11A1, HEXIM1, PDLIM2, RAB11A, ATP6V1E1, MAP3K8, CGB3, INSL4, ANXA1, TAX1BP1, KRT23, FAR2, MUC15, ISG20, ATP6V1D, IGSF5, RPL24, YPEL5, SEM1, ERVW-1, SQSTM1, CDKN1C, ARG2, DAB2, GABARAP, RPL10, CEBPA, PHOSPHO1, RPS28, ST3GAL4, RPL21, RPL34, ARHGAP18, MYO10, UBE2D1, RPL27A, EIF4A1, LGALS13, HSPB1, DNAJB9, KRT18, RPS11, TMEM40, ADHFE1, RPS12, NFYB, DPEP2NB, SDC1, PAIP2, COQ10B, CKB, RPL17, LYPD3, RAB9A, UBE2B, UBA52, COX6C, ATP6V0D1, SECISBP2L, HNRNPH2, BACE2, TBX3, EIF1, PHLDA2, SERP1, S100P, DEDD2, HSPB8, RNF11, SUB1, EDF1, H3-3B, DNAJB4, VCF1, PSMA1, KIAA0040, ZFAND6, SLC13A4, KISS1, RPL41, AKR1B1, NUCB2, FXYD3, BZW2, GADD45G, FAU, SERPINB2, HES1, ARID5B, MTHFS, RPS13, CLIC3, XAGE3, RAB1A, RNASEK, MAP1LC3A, HMOX1, PRKCZ, OSER1, GSKIP, CCNDBP1, TRAPPC2B, BTG1, ATP6V1F, RPS20, OVOL1, HOPX, UBE2A, ARL4A, TOP1, GABARAPL1, EIF4G2, RBM8A, RPL39, OAZ1, TPT1, MAOA, RPLP2, SGK1, NACA, RPL26, RPS25, RBM42, MAP1LC3B, AATF, RPS14, TOX4, RAP1B, PGF, TBPL1, ABHD5, KYNU, PIM3, CMAS, EPS8L1, RPL13A, PLIN2, AKIRIN2, CEBPB, SERF2, SKP1, ATP6V0C, SLC40A1, RPS27A, PAPOLA, S100A11, VGLL1, BTG3, RPL23A, SIAH1, NUPR1, OTUB2, ZNF703, NRBF2, ARF4, DHRS9, CLTA, NAGK, HSD17B1, SH3BP5, RPL31, BPGM, HIGD1A, CYP19A1
Column: media-1.xlsx-Table_S3-Unnamed_15

Genes (193): TMED2, ISG15, HLA-G, AP3S1, CCNB1, TSC22D3, TLE5, PGF, MORF4L2, PPIB, LGALS1, SEC61G, SH3BGRL3, RPL35A, KRT18, TGFB1, ANXA2, SDC4, TFPI, ARHGDIB, MT1F, LOXL1, HLA-C, GLO1, CMTM3, SLC16A3, RPL29, RPS27L, KRT7, TMED10, MXRA8, MT1G, PLIN2, LHFPL6, VASP, RPL13, HAPLN3, HPGD, CCNE1, MIF, PLK2, CA2, GPR146, GCM1, FLT1, FABP7, CD63, SELENOM, FTL, QSOX1, RPS3A, MT1X, LY6K, PLAC8, S100A4, HTRA4, MT1E, RPL36, TUBB6, TNFAIP2, ID3, SPP1, FSTL1, TXN, FOS, B2M, VGLL3, ITGA5, BST2, DSTN, IFITM3, RPS13, YBX1, KRT8, DIO2, RPS6, TSPO, RPL37, GLIPR1, GAPDH, RPL10, RPS17, ADA, LDHA, RPS15A, CSTB, NOTUM, SOX4, LRRC75A, FN1, ABCA7, JAK1, SSR4, FTH1, C1orf56, FSTL3, TIMP1, SPON2, CSH1, LY6E, RPS11, CALD1, SH3BP5, RPL8, TNNI2, RFK, PFN1, RALBP1, IFI27, NICOL1, LIMA1, MYL12A, CLTB, TNFSF10, RPL27, KRT19, IGFBP3, TPM1, TUBA1C, FXYD5, APOC1, EEF1A1, NPC2, RPL18A, CITED2, RPL11, SERPINE2, RPLP0, RPL35, RPS18, FABP5, AIF1L, TAGLN2, JPT1, PLS3, PLOD2, COL4A1, RPS29, GPX4, TYMP, PRG2, LITAF, LAIR2, ACTG1, ADAM12, MMP12, MFAP2, EBI3, ACTB, PCSK1N, HSPA2, S100A11, RPL32, TMSB10, RPS24, RPL41, ANXA4, MMP2, EPSTI1, TIMP2, EFHD2, PHKG1, RPL38, MT1H, C12orf75, PPP1R14B, SSR3, RGS16, RPL26, SFRP1, PTN, LAPTM4A, ITM2B, SRI, RPS27, RPL9, CGA, RPS19, TFPI2, CD9, COTL1, GLRX, RPS9, BZW2, EFNA1, MFAP5, UPP1, ASCL2, SDCBP, C1QTNF6, CLIC3, CAPG, RPL39
Column: media-1.xlsx-Table_S3-Unnamed_16

Genes (195): CALR, SSR4, RPL35A, RPS4Y1, PCOLCE, PMP22, COL6A1, DLK1, P4HB, RPS6, CDKN1C, DYNLL1, ACTA2, RPL35, RPL31, SPARC, NUCB2, RPL21, MANF, HES1, EIF4A1, MT-ATP6, HNRNPH1, ATP6V0C, SLC22A11, FDX1, TMSB4X, PDIA3, LAPTM4A, CD63, COL5A1, MDK, OGN, SELENOK, PGF, RPL24, OVOL1, IFI30, RPL37A, NME2, MORF4L2, COL1A1, CTNNB1, PPIB, ABCA7, MYL9, TPM2, EDF1, GDF15, SH3BGRL3, IER3, COL6A2, GGH, S100P, APOC1, KRTCAP2, RPL41, MGST3, ACTB, PFN1, LAIR2, PSENEN, FOS, S100A11, RPL22L1, ADAMTS1, HSP90B1, CGA, CYBA, PDLIM2, EFNA1, SRSF2, DCN, MGST1, RPL9, RPL27, SLC2A1, LDHA, SLC16A3, RPL23A, MT-CO1, BTG3, MYL6, RPS10, HSD17B1, DNAJC15, CHCHD10, NECTIN2, TUBB, RPS13, SEC22B, NACA, TUBA1B, CALD1, RABAC1, MT-CYB, COL3A1, PSMA7, HSPA2, HSPA5, RPS24, RPS7, MT-CO2, GADD45G, MYDGF, TFPI2, CEBPB, DNAJC3, RPS23, HLA-C, VIM, COL1A2, SLC40A1, CYP19A1, RPS17, MRPL23, HSP90AA1, KRT8, MYL12B, LGALS1, SSR2, IFITM3, ACTG1, HSPA8, EIF5A, CCN1, ID2, RANBP1, OSTC, ZFP36, PTMS, TUBA1C, GCM1, PPIA, GNG5, ACTG2, FN1, C12orf75, TPM1, BCAP31, BSG, RAB11A, C1orf56, CGB3, TFPI, B4GALT1, SERPINE2, FXYD5, ENO1, IGFBP3, MT-CO3, SRI, RPS3A, INSL4, TAGLN2, SELENOM, SERPINB2, ARID3A, SELENOW, FTL, CXCL14, GATA3, KISS1, RNASEK, CDC42SE1, ID3, HLA-G, TMED9, SEC61G, BZW2, TAGLN, HNRNPK, TINAGL1, EIF1, LUM, CD99, PLIN2, ARPC3, B2M, CLDN4, H2AZ1, UBC, FABP7, RPS26, HSPB1, PGAM1, MT1E, KRT19, ASCL2, TUBB4B, GAPDH, GLRX, FKBP11, ANXA1, TIMP1
Column: media-1.xlsx-Table_S3-Unnamed_17

Genes (46): NICOL1, CMTM3, IGFBP3, PDGFA, CCN1, CIMAP3, VIT, PRXL2A, LBH, LPCAT1, MTDH, UPK2, FLNA, MYADM, MYL9, NEK6, CAPN6, ARHGDIB, PLAC8, UBE2E3, RGS3, CAPN2, ISG15, SLC2A3, COX8C, HTRA1, EPCAM, CORO2A, LHFPL6, PCLAF, MYL11, EIF4EBP1, APOC1, TCEA3, ERP27, EGLN3, C12orf75, S100A16, PTGDS, PNCK, MT1E, TPM1, LASP1, EFNB1, PLS3, GPR146
Column: media-1.xlsx-Table_S5-Table_S5_Genes_upregulated_in_CTB8_6-week_vs_CTB3_13-week

Genes (300): TRAPPC2L, ANAPC11, ARL6IP4, IFT25, CKS2, DCXR, SSBP1, CHMP5, COX16, ROMO1, TMEM256, TUBB4B, EMC6, HMGN2, COPS8, SPC25, MZT2B, PCLAF, ATP5ME, ELOB, RPF2, PSMD8, CENPW, ESD, POMP, HIGD1A, MRPL40, TYMS, CYCS, EEF1E1, LSM5, SF3B6, NDUFS4, BOLA3, GABARAP, CDCA4, STOML2, TALDO1, PSME2, NAA38, PHF5A, NAA10, CARHSP1, MRPL57, COPS3, STMN1, GNB2, RAD51AP1, EXOSC8, RNF181, ILF2, CALM3, CCT3, DUT, COX17, PSMB3, DTYMK, BIRC5, MRPL11, PSMD13, PNKD, BLOC1S1, EEF1B2, UBE2T, PPP1CA, CENPM, PSMA2, VDAC3, PFDN2, SNRPD3, COPS9, POLR2G, ERH, ENY2, NUDT5, TXN, ATP5PB, AP2M1, GCHFR, UBE2V2, COMMD4, TPI1, CDC20, ATP6V1F, CIAO2B, CCNA2, PRMT1, PPDPF, CHCHD2, UBE2L3, NDUFB2, TXNDC17, KGD4, POLR2K, RALY, UQCR10, GHITM, PSMB6, YWHAH, NME1, ATP5PO, GLO1, PIN1, TK1, DYNLT1, SNRPD1, CSNK2B, LSM4, MRPL17, SNRPB2, CKS1B, SLIRP, CDK1, RFC2, TXNL1, SELENOW, TIMM13, VDAC2, YWHAQ, PSMB2, MRPL55, PFDN4, SKA2, SUB1, C12orf57, UBE2C, ZCRB1, TIMM8B, CCNB2, VBP1, CAPZA2, NDUFB1, NUDC, LDHA, PSMA7, SDHB, NDUFV1, BCL2L12, ADRM1, FKBP1A, UBE2N, CSRP2, LSM3, SNRPG, GTF3C6, GSTO1, UBE2D2, ARL2, PSMA6, GNG5, TOMM5, SRP9, EEF1D, RPA3, ATP5MK, MRPL52, TMEM141, SUMO2, H2AZ2, POLE4, AURKAIP1, RPS4Y1, MRPL18, SEC61G, RWDD1, LSM2, PAXX, NDUFAF3, JPT1, NUTF2, BACC1, FDPS, RPS19BP1, EIF6, NDUFB6, UXT, TUBA1B, MZT2A, AKR7A2, SARNP, RRM2, TRAPPC1, PHPT1, COX7A2L, ZWINT, MAGOHB, ACAT2, SNRPC, POLR2I, LSM8, COXFA4, NDUFB4, GPX4, H2AZ1, MRPS26, MRPS6, RAD51C, UQCC2, PCNA, NDUFS6, CCDC167, C19orf53, POLR2F, NUP37, MDH1, MAD2L1, HMGB2, NME2, TIMM10, ATOX1, VPS29, PTTG1, CAMTA1, RAN, LAMTOR4, PIN4, TUBB, TOMM6, POLR2L, MRPS34, TAGLN2, DDX39A, RAC1, HINT2, BRK1, SF3B5, BUB3, KPNA2, UQCRH, TBCB, AURKB, ELOC, PSMA4, MCTS1, RHEB, UQCR11, AP2S1, RHOA, SNRPF, RTRAF, RANBP1, COX5A, PDCD5, MRPL27, NHP2, CCT7, SIVA1, HMGB1, NOP10, NUSAP1, MRPS21, COPS6, NDUFA6, EIF3K, PSMB5, EIF3E, COPE, SNRPE, CACYBP, SRSF3, MEA1, PTGES3, PRELID1, CCT8, HSD17B10, ARPC1A, EIF4A3, MCRIP1, NDUFA12, CENPX, DYNLL1, RBM8A, SNRPD2, MAGOH, PMF1, PA2G4, TOMM7, TUBA1C, KRT10, DNAJC8, CALM2, GUK1, CDKN3, RNASEH2C, BANF1, CENPN, DDX39B, ZC3H15, TFDP1, TPRKB, RBIS, MRPL21, ATP5PD, NDUFA11, MRPS15, MRPL51, DCTN3, POP7, POLR2J, ARHGDIA
Column: media-1.xlsx-Table_S6-Table_S6_Genes_upregulated_in_CTB7_6-week_vs_CTB10_13-week

Genes (59): PRKCZ, RRBP1, SLC28A2, ABCB1, SLC1A2, COXFA4L3, GLCE, ILDR1, SLC6A4, RAB17, GPC1, ATP2B1, TMEM150C, ACSL3, DHCR24, PDE4B, PTPRG, BCL2, PCDH11X, NOTCH3, GPC3, NRXN3, NFIA, SEMA3F, ADCY7, SUSD2, ZDHHC14, COL14A1, MCOLN3, ENPEP, ATP10D, CRISPLD1, DPY19L1, ACSS1, MARCHF3, DYSF, NREP, SEL1L3, MAPK4, INSL4, ANKRD44, SVEP1, HIPK2, S100A9, CCND1, SLC67A1, DONSON, IQGAP2, NXPH4, SORBS1, LGR5, HSPA4L, SMOC1, ADGRG6, C1QTNF1, GSTA3, PGAP6, S1PR3, ANTXR2
Column: media-1.xlsx-Table_S7-Table_S7_Genes_upregulated_in_CTB3_13-week_vs_CTB8_6-week

Genes (416): DLG5, BPTF, TYROBP, TMT1A, FLT1, BIRC6, FOS, TENM3, CGA, MYORG, COL4A1, KCNN4, C1orf115, SPARC, MT-ND4L, CTSZ, TLK1, CTNND1, SETD5, DLG1, CD46, BMP7, LEPROT, FYB1, COPA, PDIA3, NRP1, LGMN, SPAG9, YAP1, ADAM17, PRLR, MYH9, SETD2, GSE1, ITGB1, CD36, MT-ND5, PALM2AKAP2, SLC16A1, AIF1, ZNF652, SLC27A6, DOCK8, LGR5, CDK6, KLF6, CHD2, ADAMTS6, TBL1X, PLTP, ZKSCAN1, DSC3, VIM, MT-CO1, SEMA6A, STS, RABGAP1, B3GALNT2, ANKH, MAP7, TMEM87A, SIGLEC6, CTNNB1, QKI, NKTR, GNAQ, EEA1, ARID4B, ADGRG1, ASH1L, HECTD1, CALR, MT-CO2, TOR1AIP2, CADM1, ATRX, FBLN1, MYO6, AAK1, GCC2, PAQR7, SLC3A2, MT-ND6, ZFP36L1, RRBP1, GJA5, MACF1, FUCA1, NCOA3, MT-ND2, CLIP1, TUT7, C1QC, LY96, UVRAG, CSF3R, PHACTR2, CDH1, FBN2, LAMA5, USP34, CEP152, GPNMB, EXPH5, CCNL1, GTF2I, COXFA4L3, OS9, RNF43, LMBRD1, SLC12A9, C1orf56, SPINT1, S100A9, TACC1, MYCBP2, COL1A2, TRIM44, IARS2, CTSC, TM9SF3, ARID1B, UTRN, STT3B, HERC2, CTSB, RASA1, FAM120A, WEE1, COL1A1, ITGB5, HIC2, KTN1, TINAGL1, UBR5, RSRP1, MT-CYB, ABCA1, TOP2B, ATP6AP2, PAXBP1, FNBP4, LMAN1, APOE, FN1, DAB2, MDM2, MT-ND4, SLC39A10, TMED4, RERE, ITIH5, PNISR, MAN1A2, LGALS3BP, CMIP, RNASE1, PBX1, EFEMP1, PKN2, JMJD1C, PLPP3, SLC43A2, SLC2A3, PPP1R15A, NSD3, SLC38A1, PUM1, PCDH11X, LYVE1, MET, R3HDM2, DIAPH2, SLC6A4, PRG2, TRIM33, HLA-E, DST, RBM6, TGOLN2, CCDC14, INSL4, SPP1, PHIP, FCER1G, SUMF2, ITGA6, VWA1, DPP4, AKAP9, TACC2, NAALADL2, MMP14, TFCP2L1, FRMD6, SLK, PTPRF, CHML, DOCK9, SLC38A9, ACTN4, TET2, ARHGAP23, TFRC, IFNGR1, AKAP13, FOLR2, PDIA4, DSC2, SYNE2, NFAT5, F13A1, FAM13A, SLC26A2, SYNC, B4GALT1, TUT4, ITPR2, TMSB4X, DNAJC3, CD14, CD55, PRSS8, LRP2, LARGE2, EGR1, ZNF518A, MUC15, LAMC1, CDC42SE1, INSR, SUCO, SLC44A1, ADAMTSL4, ATP6V0A1, CTSD, USP53, IL6ST, WSB1, BDP1, SUZ12, CANX, CEMIP2, MT-CO3, BCAM, SLC19A2, EGFR, JUND, IGF1R, STT3A, PTPN14, ZNF638, GRN, DICER1, SLC2A1, ENAH, LRRC75A, ENPEP, COBL, FOXP1, PPP1R10, NIPBL, MT-ND1, RREB1, PHKG1, ANK3, NAV2, GOLGB1, FAM184A, ATP6AP1, POLR2J3, MT-ND3, DSP, RASGEF1B, CMYA5, SLC19A1, OLR1, AGO2, EPHB4, C1QA, N4BP2, VSIG4, DSG2, PHLDB2, N4BP2L2, PIK3CB, FSTL1, GJA1, PPP1R9A, COL3A1, AHNAK, COBLL1, FCGRT, LSR, CLCN3, CMTR2, ATP10D, RAI14, EPC1, HSPA5, GLG1, NIBAN2, TRIP11, UBR2, DYNC1H1, KANK1, IGSF10, CUX1, JUN, CREB3L2, MYOF, BASP1, NRP2, MME, TEAD1, TCF7, CDKL5, EPAS1, TMEM245, NUFIP2, CCDC47, AMOT, MSI2, SMARCA2, KMT2C, DDB1, ITGB4, ATF3, PTTG1IP, PEG3, MEF2C, EP300, DLK1, SLC22A11, DDX17, ZFHX3, LRP1, DUSP1, APP, ZBTB10, MYH10, KIAA1217, C1QB, IQGAP1, SLC60A2, SCAPER, SLC40A1, APLP2, JUNB, TCAF1, IFI6, CCL3, AMFR, GOLGA4, MDM4, COLEC12, ANKRD11, LRP5, FOSB, PSAP, HNRNPH1, LAMB1, USP25, HPGDS, ISM2, VCL, HS6ST2, HELZ, TNKS2, DNAJB14, DIAPH1, WLS, ARHGAP5, LGR4, IRF2BPL, FRMD4A, UBE2H, ATF6B, CHD6, LIMA1, REV3L, ZFAT, SECISBP2L, TIMP3, DAG1, ADRB1, CALU, SLC13A4, CRIM1, KDM5B, NFE2L3, TMEM150C, RHOBTB1, ITGAV, HSP90B1, ERC1, RPS6KA5, ATP13A3, CLTC, NF1, MT-ATP6, ATP2B1, RP2, HOOK3, RBM47, PHKB, TLE4, F5, CHPF, PGAP1, ADM, IGDCC3, HEXA, TBX3, FBN1
Column: media-1.xlsx-Table_S8-Table_S8_Genes_upregulated_in_CTB10_13-week_vs_CTB7_6-week

Genes (98): BPGM, EXTL3, DOCK5, SKIL, FN1, FABP7, MAP3K8, CNN2, FBLIM1, PBK, GLRX, LHFPL6, COTL1, SCD, PLS3, HMOX1, CDKN3, C12orf75, BUB1, ECM1, TGFB1, AFAP1, CENPN, NUCB2, SKA3, S100P, EPSTI1, LOXL2, EGLN3, PRC1, OSR2, ATP13A2, GCM1, ANXA4, CDK1, LAPTM4A, FADS1, OIP5, DGKZ, UPP1, PINX1, DAB2, KNSTRN, ODC1, CCN1, LYN, SH2B2, CD276, CAV2, RALB, ARHGDIB, PLK1, NDST2, ASF1B, CDCA8, NDC80, CDH5, ADAMTS1, SNX10, CAPN2, SLC13A4, MCM10, WDR76, ITGA1, WFS1, MND1, PLIN2, RAD51AP1, TNFAIP3, FDX1, SPDL1, BNIP3L, ADAM12, PTTG1, ELL2, APOC1, HSPG2, LAIR2, EHBP1, MYO1B, HTRA1, CAV1, SERPINE1, FLT1, HPGD, TNNI2, PPIP5K2, FYB1, COL21A1, LASP1, SLC2A11, TSPAN14, STRA6, TES, ABCA7, CACNA2D3, LIFR, LIPG
Column: media-1.xlsx-Table_S9-Table_S9_Top_100_likelihood_genes_and_the_overlap_between_patients_directly_upstream_EVT_and_pre-STB_clusters_as_determined_by_RNA_velocity

Genes (96): KIF2C, C1QTNF6, LHFPL6, TNFAIP8, JAK1, PDLIM5, TCF7L1, CBLB, CCSAP, SESTD1, SKA3, PLIN2, HYLS1, UBE2C, FLT1, ESCO2, HMGA2, RRM2, PCNA, GDE1, FBXO5, COLGALT1, VAV3, CDCA3, BPGM, LIFR, SHCBP1, KIF21A, CA2, CCNE1, SERPINE2, SGO2, BIRC5, MME, CMAS, ELL2, CDCA8, SLC7A5, DNAJC3, PRIM1, PARPBP, TCEA3, ITGA4, BASP1, PBK, LMNB1, ADAMTS1, TNFAIP3, MELK, DDX60L, FN1, HTRA1, RAD51AP1, PLOD2, CDCA4, ADAM12, NOTUM, NUSAP1, ANXA4, DEPDC1B, DNAJC1, PLS3, COL21A1, CCN1, DEPDC1, LMOD1, L1TD1, IVNS1ABP, GALNT2, CDC6, HSPG2, CCDC102B, ASF1B, GSN, CENPN, C21orf58, LIMCH1, NDC80, SNX10, LYPD3, RTKN2, WIPI1, TPX2, MEF2C, RFC3, EPB41L3, SIN3B, LASP1, UHRF1, HERPUD1, CDC45, FADS1, HPGD, HJURP, CHEK1, JPT1
Column: media-1.xlsx-Table_S9-Unnamed_1

Genes (98): DIO2, FAM107B, FYB1, NLRP2, GBP1, ADA, ATP6V1C2, GSE1, CDCA4, HTRA4, SKIL, HAPLN3, MAN1A1, AIF1L, KLF6, SLC38A9, HSD3B1, ISG20, MELK, KIF21A, RHOD, GCM1, COL21A1, CDKN1A, LIFR, PTN, FOSL2, ADAMTS1, SHMT1, PLCL2, CAPG, GATA3, SLC2A3, PTK2B, TNFAIP3, PKP2, DDX60L, CSF1R, MFAP5, GRK3, BATF3, ISM2, H2BC5, APOL6, TANC2, UPP1, QSOX1, TIAM1, GMNN, CDC42EP5, IL1RAP, CSGALNACT1, C1QTNF6, GFOD1, BZW2, SPSB1, EBI3, PLOD2, PLEKHG6, RUNX1, ADAM12, CCNB1, CCDC80, MYBL2, TFPI, SRI, TES, PCSK5, FBLIM1, GLIPR1, LHFPL6, C12orf75, CDK7, SLC38A1, PTPRF, AFAP1, MX1, LIPG, LIMS1, SH3KBP1, H2AC6, IL1R1, JPT1, COTL1, PLS3, LMNB1, KRT19, CDKN2A, ANKRD50, ATF3, CD9, PHLDB2, KLHL5, NCALD, TCF7L1, TYMP, LRRC32, BHLHE40
Column: media-1.xlsx-Table_S9-Unnamed_2

Genes (97): CLMP, GATA3, HTRA1, PKP2, GMNN, QSOX1, TSPAN14, ELMO1, TIMP2, ISG15, MX1, ADGRE5, HAPLN3, TIAM1, PLCL2, HTRA4, AMIGO2, SH3BP5, DDX60L, RUNX1, RGS16, WIPF1, TUBA1C, SKIL, N4BP3, FGD4, IRF9, PRR11, SLC39A6, ATAD2, SRGAP2, GLIPR1, MTDH, ACAN, VGLL3, PGF, ADA, FSCN1, EZH2, ITGA5, NOL4L, COL27A1, IGSF8, CDH5, CDCA4, SPON2, SLC2A3, XAF1, C12orf75, PXDN, LOXL1, PLTP, EGLN3, KRT14, PDLIM5, RALB, CDK7, ARHGDIB, SH3PXD2B, IL1R1, C1QTNF6, CIMAP1B, EFHD2, IGF2BP2, PLS3, PIEZO1, TNFAIP2, SFRP1, PTK2B, LASP1, BRCA2, SLCO4A1, TSC22D3, MYO1B, ITGB3BP, BIRC5, SYT8, KLF6, JPT1, TPD52, TCF7L2, PREX1, AIF1L, MMP2, DIO2, CSF1R, PLAC8, DSEL, CD9, ISM2, SLC7A1, UPP1, TNFAIP3, GFOD1, TGFB1, LHFPL6, GATA6
Column: media-1.xlsx-Table_S9-Unnamed_3

Genes (18): ASF1B, BPGM, CCN1, SKA3, NDC80, SNX10, ANXA4, RAD51AP1, PLIN2, PBK, CENPN, FN1, HPGD, ELL2, FLT1, FADS1, HSPG2, CDCA8
Column: media-1.xlsx-Table_S9-Unnamed_5

Genes (23): CDK7, ISM2, TIAM1, SLC2A3, CSF1R, GLIPR1, QSOX1, HAPLN3, IL1R1, GATA3, ADA, CD9, PLCL2, DIO2, AIF1L, PKP2, GFOD1, GMNN, KLF6, MX1, HTRA4, RUNX1, PTK2B
Column: media-1.xlsx-Table_S9-Unnamed_6

Genes (99): PRKAG2, CLIP1, ANXA4, FAM13A, ERVW-1, HDAC5, SH3BP5, ASS1, ABCA7, SPDL1, CAV1, MAP3K8, SKA3, HTRA1, CRYBG1, CGA, VEZT, FAR2, SECISBP2L, TBX3, ABHD5, MCM10, S100P, COBLL1, RAD51AP1, PTTG1, WDR76, KIAA0040, CDKN3, RAI14, MND1, ADAM12, TAX1BP1, CD44, PPIP5K2, BNIP3L, LIFR, KNSTRN, TMEM40, ASF1B, CENPN, MTSS1, SH3BP4, MARCHF3, ESRRG, RHOBTB1, BPGM, FYB1, FLT1, NDST2, CACNA2D3, CYP11A1, SLC2A11, ARHGAP42, ABCA1, HSPG2, HSD17B1, LYN, HPGD, PINX1, LGMN, ARHGAP18, MAP1LC3A, CMAS, LGALS16, GULP1, PRC1, SLC27A2, FGD6, BRAF, KMO, HMOX1, FADS1, FDX1, PRKCZ, RPS6KA5, SERPINE1, DAB2, PLIN2, SH2B2, SEMA6A, OIP5, PGF, NFYB, NUCB2, FHDC1, LAIR2, NPL, ERVFRD-1, NDC80, BUB1, TMEM116, EXTL3, GSTA3, DEPDC1B, FN1, ITGA1, SLC13A4, TOP1
Column: media-1.xlsx-Table_S9-Unnamed_8

Genes (97): VAV3, ARHGDIB, HERPUD1, CCN1, SNX10, PLS3, HPGD, P4HA1, PLIN2, DDX60L, GPR87, CDH5, ADAMTS1, SERPINE2, EGFR, COLGALT1, RFC3, FAM13A, TNFAIP3, SERPINB9, ESCO2, BPGM, PDLIM5, PCNA, ADAM12, UBE2C, LASP1, RYBP, FYB1, C21orf58, TCF7L1, HSD17B14, CHEK1, MEF2C, TNFAIP8, MME, CAV1, PNCK, TCEA3, SEMA6A, JPT1, RTKN2, KCNN4, SH2B2, HSPG2, CDC45, SIN3B, LIMCH1, WIPI1, DEPDC1B, LYPD3, FN1, EPB41L3, CDCA4, CCNE1, DNAJC1, ANXA4, KIF21A, HTRA1, TFEB, NEBL, LHFPL6, MTUS1, RFK, GPR146, SESTD1, CCSAP, DEPDC1, L1TD1, FAM184A, CENPN, GALNT2, SKA3, LGMN, FLNB, FLT1, NOTUM, CDC6, CBLB, COL21A1, LMOD1, C1orf115, PLOD2, LIFR, GDE1, SLC38A9, TMEM40, IVNS1ABP, GABRE, SGO2, JAK1, BASP1, GSN, NOTCH3, PLAC8, CLIP1, RBM47
Column: media-1.xlsx-Table_S9-Unnamed_9

Genes (99): CENPA, SMARCA2, NFYB, SLC6A4, SLC22A11, ABCA1, L1TD1, RAB11FIP4, TACC3, CSTA, GSTA3, TCF7L1, ARL15, CROT, PHLDB2, PPP2R2B, ESRRG, GMNN, PLEKHG6, SCIN, GCNT4, SLC13A3, KCNN4, LGR5, LGR4, BZW2, COL21A1, ZFAT, ABCB1, C1orf21, GSE1, GRAMD1C, MB21D2, DLG5, PPM1H, NFE2L3, ID2, PIR, LRP2, RASA1, SEL1L3, TNFRSF21, COL5A2, SLC43A2, TMEM150C, NRXN3, AGL, OLR1, TBL1X, CSF3R, RHOD, EPHB4, ASS1, FAM3B, MCM3, GRB7, FAM184A, KDM7A, ETV5, NRK, KCTD1, CPPED1, LCMT1, SEMA6A, EGFR, ISG20, P2RY6, LTBP1, ACBD6, ERVW-1, SEMA6D, DUSP5, SH3KBP1, SLC19A3, TMEM40, ILDR1, MAP7D2, KIFC1, SLC27A2, RAI14, C1orf115, SMOC1, PRKCZ, RAB17, CYP11A1, ATP6V1C2, SLC38A1, EXTL2, SH2D4A, NUDT4, VAV3, MORC4, LARGE2, SLC38A9, CRYBG1, VRK1, MTSS1, SIAH2, COL6A3
Column: media-1.xlsx-Table_S9-Unnamed_10

Genes (98): RHOBTB1, UBA7, NCAPG, ESRRG, ANKH, CROT, MCUB, TPD52, EZH2, BARD1, GATA3, SLC18B1, EPS8L1, CPPED1, KIFC1, LIFR, TMEM43, GCNT4, CNKSR3, FAM184A, CENPN, SEMA6A, NDC1, TEAD4, SERPINE1, CCR7, TRIP10, HS6ST2, CTBP2, HAUS8, SLC13A4, GPR87, ITGB3BP, FGFR2, TBPL1, EGFR, PTBP3, CENPA, CHAF1A, GSN, NEDD4L, MSANTD3, ABCA1, ERVMER34-1, SECISBP2L, BRCA2, GGCT, SLC22A11, PDK4, MCM3, EFHD1, CECR2, GMNN, POC1A, IDS, NPL, PLIN2, GHR, MPDZ, RYBP, IRS1, LCMT1, GTSE1, CLMP, SCIN, SLC52A1, GCLM, LMO7, MICU3, SLC7A8, CRYBG1, RAB11FIP4, PRKCZ, CAV1, UHRF1, TBX3, PLAAT3, ANKRD37, MTSS1, GRB7, SLC27A1, TMEM40, ZNF444, TAF5L, MAP7D2, KIF2A, CYP11A1, GSTA3, KCTD1, TCEA3, PEG10, SEMA6D, CELF2, VRK1, IQGAP2, UGDH, ALDH4A1, COL21A1
Column: media-1.xlsx-Table_S9-Unnamed_11

Genes (15): HTRA1, DEPDC1B, BPGM, FLT1, LGMN, SH2B2, SKA3, FN1, FAM13A, ANXA4, ADAM12, FYB1, CLIP1, HPGD, HSPG2
Column: media-1.xlsx-Table_S9-Unnamed_13

Genes (16): GCNT4, RAB11FIP4, CPPED1, SLC22A11, CROT, SEMA6D, MAP7D2, GMNN, LCMT1, GRB7, CENPA, VRK1, MCM3, KIFC1, SCIN, KCTD1
Column: media-1.xlsx-Table_S9-Unnamed_14

Genes (21): GCSH, KRT19, SRSF9, EIF3E, RAN, NME2, EEF1B2, PTGES3, SRSF3, PSMA2, PEBP1, C1QBP, SEC11A, PDIA6, OSTC, RPL7A, TOMM20, YBX1, NPM1, HNRNPA1, PPA1
Column: media-1.xlsx-Table_S10-Table_S10_Differentially_expressed_genes_with_a_score_over_15_upregulated_in_basal_CTB_compared_to_chorionic_CTB

Genes (79): RPL37, RPL37A, RPLP1, CSF3R, SEC61G, RPL28, TMEM258, MIF, NDUFA3, MT-ND4L, MT-ND3, S100A6, NDUFA1, RPL35, ATP5MK, TOMM7, ATP5F1E, RPL38, ADIRF, RPS28, COX5B, TMSB10, ELOB, RPS29, RPL27, ASS1, COX6C, RPL23, SNRPD2, ATP5MG, PAGE4, FAU, NDUFA11, ATP5MF, RPS15, UBL5, RPL39, RPL36, OST4, COX7A2, RPS19, RPS15A, RPL35A, SERF2, PET100, NDUFB2, NDUFB1, COX7C, NDUFB7, PIN4, RPL31, PEG10, RPS21, COMMD6, ROMO1, FXYD3, RPS27, NDUFA13, POLR2L, UQCR10, UQCR11, TMA7, UQCRB, AAK1, RPL36A, UBA52, RPLP2, NDUFB4, RPL41, SLIRP, RRBP1, RPS25, SEM1, COX6B1, RPS12, ATP5ME, RPL34, UQCRQ, RPS26
Column: media-1.xlsx-Table_S11-Table_S11_Differentially_expressed_genes_with_a_score_over_15_upregulated_in_chorionic_CTB_compared_to_basal_CTB

Genes (200): CD63, ATP1B3, CYCS, HNRNPR, SRSF7, CSTB, NOP10, C1QBP, TUBA1C, TKT, NUCLEOLIN, MRPL11, SSB, H2AZ1, CHCHD10, CALM1, HNRNPF, EEF1B2, C19orf53, PPP1R14B, PDIA6, SUMO2, OSTC, LY6E, KPNA2, TUBB, FKBP1A, SRSF9, CBX3, TUBA1B, TOMM7, RBM3, RAN, OAZ1, EEF1D, RHOA, NPM1, RPS19BP1, NME1, PRKDC, GSPT1, ALYREF, PRMT1, CCT2, TXNL4A, TOMM5, TIMM13, CDC42, PTGES3, LSM2, CD81, HMGB1, SERBP1, PHB2, EIF5A, CCT6A, NAP1L1, EPCAM, TPM3, YWHAH, NDUFAB1, RPL7A, CFL1, JPT1, RPS9, ANP32B, DYNLL1, SELENOW, HNRNPD, PCMT1, CACYBP, HSP90AB1, ACTN1, RPS7, HNRNPM, KDELR1, SNU13, CCT5, UQCRH, RANBP1, CALM3, SNRPG, TAGLN2, CCT8, DNAJA1, HSPA8, FABP5, PARK7, VDAC2, NUDC, RPSA, MRPL52, HSPA9, PPA1, MRPL20, TOMM20, VDAC1, YWHAB, PA2G4, ERH, TMSB4X, ACTG1, YBX3, PFDN2, EEF1E1, KRT19, XRCC5, ATP5MC3, SNRPF, PRELID1, STIP1, ENO1, CALM2, HMGA1, HNRNPA3, TCP1, SET, PPM1G, CAP1, SSR3, NME2, TPM1, KHDRBS1, POLR2H, MRPL18, SEC61B, TPM4, TMBIM6, GCSH, SRSF2, KPNB1, PTMA, RPL29, PGAM1, SUB1, RPL14, PDCD5, TUBB4B, TOMM6, RPL9, PHB1, SNRPB, CCT4, RPL27, LDHA, BTF3, SNRPE, SNRPD1, CHCHD2, CKS1B, PCBP1, COTL1, TPI1, RPL18A, ACTB, PPIA, SSBP1, RPS17, MICOS10, MRPL51, AURKAIP1, CCT3, HNRNPDL, GLRX5, SRM, STOML2, NACA, HSP90AA1, PKM, MDH2, RPS3, LSM4, LSM5, PFN1, RPS2, GLO1, RPL6, SRSF3, HSPD1, HNRNPAB, RPL11, RPL8, DDX21, UBE2S, FTL, ATP5MC1, CLIC1, NUCKS1, EIF1AX, YBX1, EIF4A1, YWHAZ, NOL7, EIF3A, TXN, FBL, CLDN6, SEC11A, HNRNPK, RPL5
Column: media-1.xlsx-Table_S12-Unnamed_1

Genes (197): MSRB2, SORBS1, SLC13A4, CAMK2G, PRKCZ, BSG, GSTA4, VAV3, DLX5, RGS2, LRATD1, CDO1, LRP5, BACE2, SMOC1, SLC67A1, APP, PDE4DIP, FXYD3, CD46, VSIR, KANK1, MME, DLG5, SLC40A1, COL14A1, CSF3R, RASSF6, PHLDA2, PDCD4, ABCA1, CTSL, ETFB, TINAGL1, ACADS, HCLS1, SELENOP, HSPA1B, SLC28A2, RTN2, SPINT1, MT-ATP6, CSF2RA, CTSC, GSTK1, LGALS3BP, LGR5, NREP, ADGRG1, TMEM59, DOCK8, SLC27A2, PGAP6, SERPINB6, FUCA1, ANKH, GSTA3, REEP6, SLC6A4, PLPP3, LRPAP1, NRP1, DUSP1, FOSB, ACSF2, ADIRF, SLC13A3, FOXP1, IDH2, BEX3, SSPN, KRT23, ACSS1, MT-ND1, CDKN1C, FOXO4, SLC31A2, APLP2, IFI6, FBLN1, COMT, IGDCC3, ECH1, PEG3, AVPI1, CTSF, PEG10, INSL4, TCAF1, COXFA4L3, EXTL2, TMEM37, NRK, PCOLCE2, FBN2, SIAH1, CKMT1B, XAGE3, MYLIP, ALDH7A1, GRN, ITM2B, MTSS1, MLLT1, PAGE4, CCNDBP1, GCNT4, SMAGP, RAB38, TFDP2, FBN1, NAALADL2, MYORG, RHOBTB1, SLC2A1, MORC4, FLT1, MT-CO1, MEST, KCNN4, DACT2, CRISPLD1, ADRB1, ISM2, ISYNA1, FRAS1, MPC2, CASP4, TSPAN13, GSDME, NHLRC3, WSB1, MPP1, MT-CYB, MET, ARHGAP24, SLC19A1, RRBP1, MT-ND2, MT-ND3, SIAH2, PRLR, SEL1L3, ZNF439, RETREG1, TMEM150A, TSC22D1, B3GNT3, BCAM, TPST2, SOD3, DUSP9, UTRN, ASS1, SLC52A1, EGFR, MUC15, SLC1A2, MCRIP2, CYP2J2, OLR1, CKMT1A, SLC16A12, MARCHF3, VWA1, SLC43A2, PISD, SAT1, YPEL3, PNRC1, ITGB5, F5, TMEM150C, NFE2L3, IL10RB, MT-CO3, JUN, CHST12, MT-ND4, EFEMP1, CLIC3, ACADVL, SLC22A11, MAP7D2, MT-CO2, FAM3B, PBX1, S100A9, NPL, CSTA, SLC38A9, SERPINF1, SLC26A2, SPESP1, ITIH5, PCDH11X, ECHDC2
Column: media-1.xlsx-Table_S12-Unnamed_2

Paper: PMC11275976 (part 3 of 4)
